Paper: PMC13653647 (part 1 of 2)
Source: Rummagene, which extracts columns of genes from supplementary tables. Genes are given as human symbols even where the study used another organism, and not in the table's order.

Column: v1.xml-TABLE_1-Unnamed_0
Genes (13): ASGR1, FXYD1, SLCO1B1, ABCC6, SLC17A4, SLC38A3, TLCD4, SLC22A9, UNC93A, ELFN1, ASGR2, SLC2A2, TFR2

Column: JEV2-15-e70372-s004.xlsx-Table_S1_-_List_of_selected_liv-Table_S1_-_List_of_the_database_filtered_81_liver_specific_proteins_Rel_Fig_2
Genes (80): ASGR1, UNC93A, ASGR2, PTP4A1, SLC22A10, ABCC6, AVPR1A, OR2T12, GRM8, CLEC4G, CLDN14, EFNA1, MAMDC4, C8A, RND1, DNAJC22, SLC16A2, SLC38A4, OR4K17, TRPM8, GHR, SLC38A8, OR2V1, TFR2, OR10J5, RTP3, ELFN1, TRPC5, TMPRSS6, GFRAL, AQP9, HJV, SLC38A3, PAQR9, OR2B2, SLC17A4, CD302, SLCO1B1, TRPV1, ABCG5, SLC10A1, SIGLEC12, RTN4RL2, SLC22A7, IGSF23, ART4, ABCB11, SLC7A2, FYB2, TMEM82, SLC10A5, ADGRG7, PALM2AKAP2, SLC22A9, SLC13A5, SLC17A1, TAS2R60, TENM1, SLC22A25, RHOD, TLCD4, PCSK9, IGSF9, EFNA2, TMPRSS9, TMEM220, SLC39A5, CLEC1B, NPBWR1, SMLR1, LRRC3, SLCO1B3, CNGA1, SLC17A2, ABCB4, FXYD1, GCGR, SLCO1A2, SLC2A2, CHRNA4

Column: JEV2-15-e70372-s004.xlsx-Table_S1_-_List_of_selected_liv-Unnamed_1
Genes (78): SLC10A1, ADGRG7, TENM1, ABCB4, OR2V1, ELFN1, EFNA1, CLEC4G, SLC22A7, FYB2, TMEM220, RTP3, SLC2A2, ART4, ABCB11, SLC7A2, C8A, TAS2R60, IGSF23, SMLR1, GCGR, TMPRSS6, GFRAL, OR2T12, CD302, RTN4RL2, EFNA2, SLC38A3, SLC38A8, SLC17A4, TMPRSS9, CLEC1B, HJV, SLC22A9, PAQR9, AQP9, SLC17A2, IGSF9, LRRC3, OR2B2, SLC22A10, SLCO1B3, TFR2, SLC22A25, SLCO1B1, FXYD1, CNGA1, ABCC6, TRPC5, SIGLEC12, SLC38A4, ASGR1, AVPR1A, SLC39A5, OR10J5, MAMDC4, TMEM82, OR4K17, CHRNA4, SLC10A5, TRPM8, SLC16A2, SLC13A5, ASGR2, DNAJC22, SLCO1A2, ABCG5, GHR, UNC93A, PTP4A1, CLDN14, PCSK9, RHOD, TRPV1, GRM8, RND1, TLCD4, SLC17A1

Column: JEV2-15-e70372-s013.xlsx-Table_S2-Table_S2_-_Antibody_cross-reactivity_screening_Rel_Fig_3
Genes (24): TFR2, SLCO1B1, CLEC4G, LRRC3, UNC93A, ASGR2, SLC38A4, SLC17A4, ABCC6, ABCB4, PTP4A1, ASGR1, SLC13A5, ABCB11, RTP3, SLC2A2, TLCD4, SLC22A9, SLCO1B3, ELFN1, GHR, SLC10A1, SLC38A3, FXYD1

Column: JEV2-15-e70372-s018.xlsx-Tissues_O-NEXOS_results-Table_S3_-_Tissue-EV_O-NEXOS_validation_of_the_TOP4_capture_panel_Rel_Fig_3
Genes (5): SLCO1B1, CD63, TFR2, ASGR2, ASGR1

Column: JEV2-15-e70372-s015.xlsx-Table_S8_-_DA_Bulk_vs_Hep_EVs-Table_S8-_DA_Bulk_vs_Hep_EVs_MISEV2023_and_hepatocyte_annotations_Rel_Fig_4_5_and_6
Genes (830): PROC, ADGRF5, RPL9, B2M, BKGD, CCT3, LTBP2, PPIA, SSR1, C9, RAB7A, AHSG, IGFBP2, PCSK9, TMTC1, ANPEP, PNP, F9, MBP, SLC3A2, ALDH7A1, APOA4, PTPRS, KRT80, CHL1, F8, VASN, PON3, CEACAM1, H1-4, DSC1, RB1CC1, ADGRL4, SERPINA5, SLC25A5, S100A7, NOTCH2, FABP5, SCGB1D1, CRP, CDSN, SLPI, PROS1, KRT1, DPEP2, CAP1, KCNG1, KRT23, S100A6, KRT5, LYZ, LRP1, MYH7, DDX39A, HBB, HRG, DSG2, PKD1, ANXA1, PCOLCE, SFN, LDHC, SCGB1D2, PSMA2, NID1, CFB, CFL1, OBSCN, KPLCE, ENPEP, GPX3, SERPINB7, THBS1, IL36G, KRT71, C7, PLXDC1, ITM2B, SNRPE, AGT, LORICRIN, KRT8, DDX3X, ST3GAL6, ERCC6, TXN, RAB2A, COL6A2, BANF1, CD82, GART, RTKN, HSPD1, CTSD, RAB10, HNRNPA1, MDN1, CD36, SERPINA4, SELE, CFD, COL1A1, PSMA5, SHROOM3, DSG1, ABI3BP, ACE, EIF4A1, VCL, IKZF2, CEMIP, MASP2, CNTN1, CD81, NUCB1, GC, CTSG, ZG16B, PSMA6, CACNA2D1, FGFBP2, FAT1, PTPRF, CACNA2D2, INHBC, CAT, ITGAV, TUBB, EIF5A, OAF, SERPINB3, COL18A1, LAMC1, LCP1, STAB2, SDK1, GGH, IFITM2, SDK2, FCN1, RAB1B, HABP2, MBL2, HNRNPK, PSMA7, ANGPTL6, CR2, MEGF8, ATRX, HLA-A, SLC12A6, CNTN3, ATP1A1, MCAM, CD14, RPS4X, HEG1, FLNA, THBS2, PTPRZ1, PTPRK, C1QA, RNASE7, WFDC12, YWHAB, MOCS2, IGF2, SET, JAM3, SLC2A1, ENO1, MSN, SFTPB, APCS, EMILIN1, IGFBP6, ITGA11, TUBB4B, KLK7, RPP21, HSP90AB1, PCBP1, IGFALS, KRT19, DMKN, APP, PSMB2, KCTD12, PTPRJ, NRP1, CDHR2, SMARCD1, YOD1, SERPINA10, FBLN7, CRTAC1, EXTL2, C1S, F11R, C4BPA, IFT88, PKP1, KPNB1, RPS3, CLCN6, KRT9, CD59, HYOU1, ALDH9A1, ORM1, ZNF570, PLXNB1, PTX3, TALDO1, BCHE, AKAP12, HPX, ICAM1, LYVE1, SOD3, PRTN3, SCPEP1, UBA1, APC, HSP90B1, COL10A1, PCDH12, GLIPR2, COL6A1, MYO1B, PODXL, GANAB, APLP1, DCN, SDCBP, RHOG, ITGA2, LAMA2, RPS3A, RECK, MYCBP2, GP1BA, LAMB1, ICAM3, PSAP, NPEPPS, GNA13, NPM1, CST6, HMCN2, CLEC11A, APEH, DSC3, ADARB1, DSP, RPS7, PRG2, FBLN5, APOC4, FASN, CAPZA1, KRT6A, CD248, MAST2, ADAMTSL2, APOC1, PCDH1, KRT4, TGFBI, EFCAB7, TUBA4A, FAT4, GSTP1, CSTB, IMPA2, L1CAM, AZGP1, INHBE, STATH, SERPINB5, ACTR3, CAPN1, HEXB, QSOX1, SDR9C7, MDH1, AHCY, MOGS, MME, ATP6V1B2, GOLM1, TSHZ2, LUM, PEBP1, MIF, ANTXR2, TPI1, HSPA5, OIT3, VTN, PARK7, S100A14, RPS10, PI16, ALDH16A1, PRSS3, KRT10, BCAP31, FBN1, TFRC, CKB, PECAM1, ATP5F1A, FBLN1, SERPINA6, PRDX2, NOTCH1, YWHAE, HSPA4L, CALML3, KRT7, HSPE1, MUCL1, SUSD3, PLEC, CD44, SPP2, C8B, APOA1, GM2A, A2ML1, SRGN, COL3A1, CP, SPRR1B, PSMB3, ANXA2, PCDH18, CDHR5, FBLL1, PSMB6, VCAM1, SELPLG, C1QB, CASP14, SAA1, KRT3, CTSC, RARS1, PAICS, FCN3, PRDX3, C2, RPLP1, ASPRV1, S100A16, EIF4ENIF1, PCYOX1, F13A1, H2BC4, CFHR4, CFP, USHBP1, AQR, PRDX6, CAVIN2, C3, EFEMP1, C1orf56, RPS13, HPR, SERPINF2, MDH2, PIP, LAMP2, SLC22A10, HGFAC, SVEP1, ARG1, LY6G6C, MUC5B, HSD17B4, ADAMTS13, ITGB2, PTPRB, AXL, MAN2A1, HBG2, PTGDS, KRT6B, ITGA6, LY6D, FETUB, ANXA7, ALOXE3, HRNR, PTPRQ, PLXNB2, OLFM1, LCAT, TNXB, GSS, ITGB1, LAMP1, PTBP1, BNC2, TUBB3, SLC44A2, CCDC54, DCXR, APOL1, MYLK2, PLBD1, KRT78, VDAC2, APOA5, APOC2, CTSB, RDX, BPIFA1, RAP1B, GAPDH, KAT2B, DERA, PRDX4, PTPRG, SNRPD3, PRDX1, CDH13, PKM, CCDC187, APOH, CD37, CPB2, FCN2, KRT34, CD109, COLEC10, SERPINC1, SPRR2D, VCP, ALDOA, BGN, LAMC3, LCN2, BLMH, SELL, CST4, MYL6, NEU2, LDHA, SLC38A10, CFHR1, TOLLIP, CNDP1, KRT86, APOC3, CILP, TFR2, C8A, DNAH11, CS, YWHAZ, SFTPD, CFHR5, SERPINA12, HNRNPA2B1, PTPRC, GNB2, DMBT1, KRT77, JUP, KRT14, APMAP, NOP58, SERPIND1, CD55, IDE, LTBP1, CLTC, PSMA3, GSN, TLN1, CR1, SORL1, GPI, RPSA, HSPA8, ITGB3, EIF6, CSPG4, SERPINA3, ZSWIM9, APOE, GSR, LBP, KNG1, VIM, MMRN2, MFAP5, AGRN, SSC5D, CSTA, AFF1, TPM3, SHBG, DENND1A, FCGBP, PDCD6IP, CDC5L, SAA4, COL12A1, AHNAK, APOA2, CPN1, F10, LAMB2, PLXDC2, CD5L, COMP, CREBRF, PCSK6, ISLR, ENDOV, KRT36, STOM, GSDMA, AMBP, CALR, LMNA, MAN1C1, PZP, NOTCH3, ADIPOQ, ATRN, ITGAM, PHB2, HAL, SERPINA7, C1QC, KRT16, QPCT, PGAM1, SPN, MPO, ALB, FGB, RAB11B, PGLYRP2, F7, ITIH3, MADCAM1, PRH1, PIGR, ASB13, SELENOP, C4BPB, GBA1, SLC1A5, NRCAM, ALPL, C1R, RPS27A, CPN2, KRT2, RPS2, TTN, IL1RAP, CETP, LYPLA1, DYRK2, B3GNT2, PRSS2, FBLN2, VAT1, BTD, POF1B, DCD, COL1A2, BASP1, CES1, KPRP, HMCN1, F13B, TOP2B, TGM1, PLA2G7, ADAMTSL4, CFHR2, NCAM1, LTF, RPN1, KRT33B, VDAC1, C4A, RPL31, VWF, SPAG1, KRT85, EEF1G, S100A9, SERPING1, ZNF581, EPPK1, EEF2, TUBA1B, PDIA3, CDC42, ASAH1, THBS3, ACAN, LRG1, TF, A1BG, KRT31, COLEC11, SERPINB12, RELN, F11, STAB1, EIF3L, MARCO, KRT27, FAM204A, PLG, C4B, CFH, ADAM10, SERPINA1, CD163, PSAPL1, MMP2, A2M, TGM3, APOB, H4C1, FCMR, COL4A1, CFI, HOOK3, ALDOB, MYH9, F12, PROZ, FLNC, PKD2L1, PFN1, FH, CDH6, NCCRP1, HSP90AA1, THBS4, DDX31, ITIH2, GPNMB, APOF, PNPLA8, DPP4, ORM2, MASP1, RAB6A, ST8SIA4, MED23, TNN, IGF2R, SCGB2A2, PAQR3, CUTA, KRT75, HBD, CSF1R, C1QTNF3, MMRN1, CD34, BCAM, LDHB, CLEC3B, HNRNPH1, GDI2, ITGA1, ACTN4, SERPINB2, FGL1, ITLN1, CPA4, MFGE8, HSPA4, ASAP2, DDOST, CTNNB1, ALOX12B, ADGRG6, PF4, B3GNT7, SNED1, ALCAM, PSMA1, C1RL, BRINP1, SERPINB4, ATP5F1B, CD99, MAP2K7, ITIH4, SERPINE2, SBSN, PARP14, TKT, SPARCL1, VNN1, KRT17, LPA, IVL, KRT18, F5, JCHAIN, TTR, RPIA, ANTXR1, SERPINF1, SERPINA11, SLFN12, DNAH12, P4HB, KLKB1, COL4A2, AFG3L2, TGOLN2, F2, KRT13, MUC1, CARD9, DDR1, SLC4A1, LGALS7, TGFB1, PSMB1, POSTN, FCGR3A, CDH5, ITGA2B, HNRNPU, TFPI, IHH, BPIFB1, ADAMDEC1, CTTNBP2, CFHR3, FGA, IGFBP3, SLC22A9, APOM, GDPD3, C8G, C6, ZNF311, MST1, MACF1, IGFBP1, PLP1, CDH1, PGK1, HLA-B, RPL6, CALML5, FLG2, SLURP1, GGCT, ANGPTL3, HYDIN, SELP, CLU, LILRA3, PLTP, NT5E, CTSF, RAC1, TBC1D30, CPNE3, GNAI2, TFF3, HSPG2, MARCKS, C5, HSPB1, RPS15A, FGG, ITIH1, PCNX2, CREBBP, RBP4, LDHAL6B, VCAN, LACRT, COL6A3, NEO1, CNTN4, S100A11, GPLD1, FLNB, HBA1, S100A8, NME3, MBNL1, PON1, PRSS1, APOD, SERPINB8, SPAG6, LGALS3BP, HP, ME1, HSPA9, KRT76, FLG, TSPOAP1, TNC, CDH23, PSMB4, KRT6C, ALS2, GGT1, PRCP, LCN1, TXNDC5, ANXA5, DBH, CAMP, AFM, PKHD1L1

Column: JEV2-15-e70372-s017.xlsx-Table_S11-Unique_Protein_Group-Unnamed_1
Genes (42): DPEP2, SDK2, NOTCH1, OLFM2, CD163, DCN, PCOLCE, COL4A1, STAB2, SLFN12, CDH13, IGFBP2, FBLN5, ENTPD8, CFHR5, L1CAM, ADGRL4, ADAMDEC1, DENND5A, EMILIN1, CR2, B3GNT7, SLC38A10, CDH23, APLP1, COL12A1, FCAMR, CNTN4, MYO1B, NPTX1, PCSK6, LTBP2, CNTN3, HSPA6, PCDH1, NRCAM, IFT88, MFAP2, AXL, NEO1, CTSF, COL4A2

Column: JEV2-15-e70372-s017.xlsx-Table_S11-Unique_Protein_Group-Unnamed_2
Genes (115): KRT86, CS, WFDC12, CAMK2D, ABCB6, SERPINB7, GCC2, RPP21, RAB18, SLC39A10, CKB, SERPINB4, CPA4, SCARB2, KRT6C, MAST2, GART, SPRR2F, ECM1, RB1CC1, TALDO1, BPIFA2, JAM3, SFN, LDHC, GM2A, YOD1, CTSA, MAL2, QPCT, KRT75, CAPZA1, SYNGR2, SERPINB2, PSAP, LY6D, CSTB, LY6G6C, SERPINB8, SCPEP1, SSR4, SMARCD1, TOLLIP, KRT33B, SNRPD3, HSD17B4, IAH1, NPEPPS, RPS7, AHCY, MBNL1, WDR36, MDH1, UPF2, SOD2, ALS2, NUDT5, EVPL, GSDMA, ALOX12B, LGALSL, IL36G, MACROD1, ZNF512B, TGOLN2, TGM5, PTBP1, CAPZB, CST6, OBSCN, SDR16C5, PKD2L1, CUTA, PLA2G4E, RAB6A, H1-4, ACSM3, VDAC3, EIF4A1, GDPD3, LYPLA1, HOOK3, ATP5F1A, EPPK1, RPS10, CALML5, PLD3, KRT34, SLURP1, NME2, VDAC2, ME1, KRT79, MDN1, SDR9C7, EIF6, FASN, KLK7, IMPA2, DDOST, IDE, PLBD1, SLPI, DENND1A, MOCS2, MYLK2, PSAPL1, ANXA4, KRT31, CTNNB1, COL10A1, TFR2, RO60, PSMD1, LDHAL6B

Column: JEV2-15-e70372-s017.xlsx-Table_S11-Unique_Protein_Group-Unnamed_3
Genes (81): PI16, PTPRZ1, TGFBRAP1, RPE65, FHAD1, FBLL1, COL4A2, AKAP12, ADGRL4, L1CAM, CFHR3, MAP3K21, CDH13, ITIH4, BASP1, SERPINE2, PCOLCE, MUC1, CLEC3B, CFHR5, LYVE1, PCSK6, LILRA3, ATXN1, LTBP2, HBG1, MAP2K7, THBS2, COL12A1, PLD4, COL4A1, ADAMTSL2, CLEC11A, LILRA2, SDK1, SDK2, ST3GAL6, CREBBP, FGFBP2, ALPK3, FCRL5, CD163, CAST, APLP1, GNPTG, STAB2, CSF1R, IGFBP2, DNM1L, ANGPTL3, ACAN, ROBO4, CNTN4, STARD9, ISLR, SMG8, ZNF570, MARCKS, MYO1B, CNTN3, PTPRK, FBLN5, FSTL1, CEMIP, PTPRQ, POSTN, CDH6, DYRK2, DCN, CDHR5, CTSF, USHBP1, SFTPD, HTRA1, WRAP73, CR2, CCDC187, GALC, TFF3, MMP2, DPEP2

Column: JEV2-15-e70372-s017.xlsx-Table_S11-Unique_Protein_Group-Unnamed_4
Genes (33): ANP32A, GLO1, RPL23, YWHAG, RPS18, NUCLEOLIN, ENO2, SYNCRIP, RPS23, PHB1, PRDX5, RPL9, SET, RARS1, TMED9, EIF3L, LACRT, SRSF7, NSUN2, EIF3A, CCT6A, PGD, RPL7, TRIM72, BKGD, VIM, PRDX3, NLN, FH, XPO1, RPL30, TCP1, PDIA6

Column: JEV2-15-e70372-s017.xlsx-Table_S11-Unique_Protein_Group-Unnamed_5
Genes (10): DENND5A, NPTX1, FCAMR, HSPA6, MFAP2, ENTPD8, PCDH1, SERPINA11, SLFN12, OLFM2

Column: JEV2-15-e70372-s002.xlsx-Table_S13-Table_S13_-_Differential_abundance_subgroup_analysis
Genes (1094): CFHR3, EEF1G, TRPM2, TGFB1, USHBP1, CAT, SSR4, PLXDC2, CDHR5, SNRPE, LGALS1, ADAMDEC1, SBSN, SERPINB12, CDHR2, GPRC5C, FCGBP, POF1B, PLG, IKZF2, EPPK1, MAL2, DCD, HNRNPM, APMAP, DCN, RPLP1, NT5E, PPIA, SLURP1, EIF6, HLA-A, C2, ANXA5, LIG3, C4BPB, CDC5L, AMBP, PKD2L1, HBG2, PTGES3, MAN1A1, SMG8, TUBA4A, ADAMTS13, ITM2B, BLTP2, RAC2, LYVE1, RNH1, SERPINB5, RACK1, GSTO1, STAB2, ORM2, APOE, LORICRIN, THBS2, COL18A1, RPN1, MFAP5, ATP6V1B2, CCT7, PNPLA8, ATP5F1A, LILRA3, JUP, SELENBP1, MCAM, PCSK9, NHERF2, CD55, HSPA8, CACNA2D2, EMCN, SERPINB3, WDR31, RELN, ALDOA, HSPA9, DOCK5, MYCBP2, SELL, F13B, DENND5A, PLXDC1, MYO3A, CLTC, MAST2, SET, MBP, H1-4, ABCC2, LCP1, PRSS2, HPR, HPX, ABCB6, CFP, QSOX1, PTBP1, GNB2, CD44, LRRC9, HAPLN1, ITGA6, APRT, SCGB2A2, DSG2, IFT88, VCP, LPL, RPS13, MAP3K21, PLXNB2, SERPINA5, LY96, STX7, IDE, FGFR4, LUM, TFRC, MYH7, GRN, IQGAP1, GNA13, HNRNPH1, SHROOM3, BTD, CFH, GPNMB, F11R, TXN, MAPK7, C4A, AKAP12, IGFBP2, GLIPR2, RPL23, GPRASP2, HIP1, MGST3, DNAH12, FCRL5, TPM3, PKHD1L1, RTKN, CNTN1, CST6, NPC1, TGOLN2, AGT, APCS, CTSH, ADGRG6, HLA-C, PFKL, APOA4, QPCT, TNC, CKB, RPP21, RPL31, PODXL, PPL, IL36G, RRBP1, PHGDH, MRM3, RAB18, ANTXR1, CES1, SERPINA10, LGALS7, DDR1, EGFR, ANTXR2, APC, NRCAM, ITIH1, LGALS3BP, CPA4, PDCD6IP, SSR1, VDAC2, NLN, ORM1, HSPA5, ABI3BP, PSMB6, TAGLN2, TTR, RPSA, KLK5, CAPZA1, TYMP, DYNC1H1, RPL7, FASN, HRG, ACSM3, SERPING1, NAPRT, CP, MAP2K7, RPE65, ATP1A1, CFD, RPL6, NAXE, APOL1, C1QBP, PRSS3, SYNCRIP, RPS4X, IVL, MARCO, PROZ, SPN, GLO1, ALCAM, PCBP2, H4C1, FCGR3A, MASP2, NPM1, HRNR, PTPRK, LTBP2, CLEC3B, CAMK2D, DDX39A, RPS3A, ME1, ACTBL2, F9, PKM, GP1BB, SH3D19, RAC1, AFF1, FGA, PSMB1, VPS35, CD59, TUBA1B, PHB2, SFTPB, CNDP1, PYGL, TGM3, GANAB, FETUB, FABP5, APOH, CNTN3, RAB6A, IL1RN, GLA, PRDX2, HABP2, COIL, RO60, PSMB2, CACNA2D1, FCN1, TBC1D30, SLC38A10, RPS3, TGFBI, PRDX1, PEPD, WDR36, ITLN1, PTPRC, ITGA11, GAPDH, SLFN12, MDH2, KPLCE, DSC3, CD36, SYPL1, CTSV, IGFALS, CPNE3, CDH1, DSP, HSP90B1, SERPINA12, SPP2, LDHC, TNN, SPRR3, SUSD3, C1RL, LMNA, ALDH7A1, CFHR2, ITGA2, MACROD1, ITGB2, SERPINF2, ANXA2, COL12A1, NUDT5, MIF, ENPEP, GGA3, CD109, CSF1R, EIF3L, SDK1, PSMA7, PTPRJ, CR2, KAT2B, BMP1, CD248, ITIH3, NME3, CD81, VASN, SPAG1, STAB1, KLKB1, PSMD6, PSAP, GART, AGRN, VNN1, NANOS3, SERPINB13, DDX3X, MMP8, SAA1, PON1, LRP1, GALC, CFB, NID1, MYLK2, PPIB, ADARB1, SPATC1L, RAN, BPIFA2, AHNAK, ADAM10, PLEC, PKD1, TRIM72, DPP3, TFF3, CD53, AZGP1, SERPINA1, EXTL2, CDSN, PTPRB, GGCT, ANXA1, LTF, NCAM1, CRNN, RPS27A, EFCAB7, GGT1, GOLM1, MOGS, SOD2, SERPINF1, PPRC1, SHCBP1L, SMARCD1, APOA2, LNPEP, CD244, C4BPA, FLNA, ERCC6, ATRX, LYZ, ARG1, F13A1, APOF, ACTN4, RNASE7, RARS1, APOB, OBSCN, LAMP2, ACACB, S100A8, PCDH12, PKP1, SERPINA11, PMEL, SLC29A1, RPL4, C6, MEGF8, PIBF1, COMP, MEP1A, SLC12A6, ITGB3, IGF2, PSAPL1, GSS, SPRR2G, NUCB1, RAB5C, ITIH2, YWHAQ, LIPN, HNRNPA1, MMP9, PLTP, PAICS, PTPRM, FN1, TUBB, MRC1, COL6A3, DDX31, GP1BA, HOOK3, PARP14, ALPK3, PGD, ALS2, MASP1, TGFBRAP1, COL1A1, PLBD1, HSPA4, BCAP31, MADCAM1, SERPINA4, H3-7, IAH1, TXNDC5, MUCL1, EEF2, XPO1, CLCN6, FLNB, RPIA, PF4, SERPINB2, RAB10, SPRR2F, SFTPD, RPL12, F2, VAT1, EZR, LDHAL6B, STOM, NCAM2, DCXR, PTGDS, PCOLCE, CHL1, TFPI, DMBT1, TFR2, WRAP73, HBG1, VDAC3, ZG16B, IGFBP1, SPRR2D, CSTA, SLPI, OLFM2, EIF4A1, RGS12, CNPY3, C5, MYCT1, EXT1, BGN, HNRNPC, RBP4, C1QB, GOLGB1, FCN3, PLA2G4E, LBP, FH, A2M, DPP4, TSPAN9, IGFBP3, SLC44A2, IDH1, TNFRSF18, SCGB1D2, GSR, HBA1, TUBB3, UBE3B, PRDX6, APOC1, APP, EVPL, ZNF570, HNRNPK, LYPLA1, APOBR, KNG1, LDHA, ADGRL4, GSN, CTSA, GP9, LAMP1, COL6A2, KPNB1, FBLN5, PZP, PRTN3, ANXA4, DHX9, PTPRF, RDX, ACTR3, CARD9, S100A6, ITGAM, DNM1L, ACTR1A, THBS1, SNRPD3, WFDC12, FLNC, PTPRG, A1BG, RAP1B, CD34, PSMB4, CREBBP, COL10A1, HGFAC, PTPRS, CA4, CKMT1A, MUC5B, ENTPD8, PCYOX1, COL2A1, FCN2, NAP1L1, RAB7A, HSPD1, CD82, PCSK6, RHOG, S100A14, STIP1, SLC3A2, NME1, HSPE1, MFGE8, FBXL8, NRP1, ACE, RAB1B, ITGA1, EARS2, B2M, TOLLIP, CALR, H2BC4, SDHA, SERPINB4, LY6G6C, SERPINA7, RPS9, PNP, NCCRP1, L1CAM, ZNF581, APOC4, THBS4, SVEP1, PGLYRP2, PDIA3, HSPA6, RHCG, FBLL1, APOD, GGA1, SLC22A10, ALB, TSPAN14, F7, GPLD1, LY6D, CSPG4, GCC2, TMED9, FGB, VTN, FAM151A, DSC1, ITGAV, PMS1, PSMA1, KIAA0825, TALDO1, LIPC, BANF1, NUCLEOLIN, FSTL1, APOA1, PLS3, COLEC10, SERPINB7, HSPG2, FHAD1, TUBB4B, YWHAB, MICU3, CRTAC1, VCAN, PECAM1, NOTCH2, MME, BDH2, C9, NOTCH4, RPS15A, APOM, LGALS3, LAMB1, FGL1, STEAP3, SERPIND1, LCN1, NOTCH3, CFHR4, PLD3, PLP1, RB1CC1, S100A11, HEG1, ASAH1, ISLR, SFN, CPN2, F12, ALOX12B, C16orf54, SCGB1D1, AXL, ADIPOQ, HNRNPU, SLC1A5, ENO3, LAMC1, FAM110D, ATP6V0D1, EIF3A, ITGA5, COL4A1, MAML1, PTPRQ, MECP2, TGM1, SERPINA3, ZNF311, CTTNBP2, SPRR1B, COL3A1, DERA, ST8SIA4, HAL, CPQ, PLA2G7, F10, SERPINE2, APLP1, A2ML1, USP7, TMTC1, CEACAM1, SDR9C7, MMRN2, EFEMP1, IL1RAP, THBS3, NPEPPS, CD163, PRH1, SPAG6, PLSCR1, KCNG1, SERPINA6, BLMH, MARCKS, SRCAP, STARD9, CCT8, S100A10, SORL1, SLC22A9, AFG3L2, ASAP2, HSD17B4, CDH5, RPS16, CAP1, CSTB, TKT, GNAI2, TSHZ2, ENO2, MMP2, ITIH4, B3GNT2, MPO, RPS2, CAPZB, SYNGR2, BKGD, YWHAG, BRD3, RPLP0, SRSF7, CD47, CLIC1, COL1A2, CCDC187, PCNX2, AQR, CEMIP, TCP1, HEXB, PSMD1, ANGPTL2, CD5L, SDK2, MOCS2, MTHFD1, ATXN1, OLFM1, PTX3, PRCP, PSMA5, TSPOAP1, CETP, DDOST, CREBRF, CTNNB1, PIGR, SCPEP1, AHSG, GNPTG, MUC1, SHBG, SLC2A1, BASP1, HYDIN, MYH9, CAPN1, FBLN1, IGF2R, VASP, LDHB, NOTCH1, SLC4A1, ICAM3, C1QA, CTSD, HTRA1, PF4V1, PFN1, MAP7D2, PEBP1, RPS10, MMRN1, PSMA6, VCAM1, PRG2, CAND1, SOD3, C1QTNF3, CDH23, MAN1C1, YWHAZ, C1S, PKP3, APOA5, ALDOB, GDPD3, NME2, MED23, CD9, TPI1, ADAMTSL2, PAQR3, IFITM2, ALDH16A1, ANXA7, ICAM1, APEH, FERMT3, FTH1, ADGRF5, RAB14, LPA, CDC42, HBD, LACRT, HMCN1, CPN1, EIF4ENIF1, SERPINB8, DMKN, KCTD12, SPINK5, PDCD6, SLC27A2, SAA4, CCT6A, PSMB3, BCHE, CLEC11A, PSMB5, APOC3, COL4A2, GAS2L3, SLC7A1, NPTX1, VIM, SERPINC1, ENG, HBB, JCHAIN, C8G, IMPDH2, PDIA6, S100A9, CORO1A, TMEM131L, NID2, PCDH18, TF, LTBP1, IMPA2, LILRA2, SORT1, ATP5F1B, HSP90AB1, PRDX3, MSN, AFM, YOD1, PSMA3, LAMB2, MDN1, CS, LAMA2, LGALSL, OIT3, ARPC3, PGAM1, RAB2A, PRSS1, GBA1, PIP, PGK1, FGFBP2, C1orf56, F5, IHH, ITGA2B, ALOXE3, CR1, ATP2A2, MST1, MBL2, P4HB, CPB2, DNAH11, SNED1, ZSWIM9, IGFBP6, ENDOV, CTSB, CNTN4, PSMB7, PSMA2, UPF2, KLK7, MFAP2, PHB1, ROBO4, CASP14, NEO1, C7, SNAP23, INHBC, NOP58, G6PD, HNRNPA2B1, GNG12, HSPB1, FGG, LCN2, LRRC15, C1QC, PARK7, RPL9, MAN2A1, RHOA, PROS1, C8A, RPS19, SSC5D, PTPRZ1, BPIFB1, FAT1, YWHAE, MBNL1, SELENOP, F8, RPS23, HSPA4L, ADGRE5, SELPLG, GM2A, CDH13, FBLN7, MARK4, LRG1, TTC3, EIF5A, HMCN2, HP, AHCY, MYORG, CFHR5, DSG1, FLG, ANP32A, CFI, LAMC3, C4B, ENO1, CILP, SELE, ITGB1, UBA1, HYOU1, ATRN, ST3GAL6, FBLN2, CALML5, STATH, ANXA11, ARSG, MACF1, NIBAN2, SDR16C5, CAVIN2, NSUN2, COPB2, ANGPTL3, CCT3, HLA-DRA, SCARB2, FAT2, COL6A1, S100A7, ALDH9A1, GSTP1, ANGPTL6, RECK, LCAT, FLOT1, C3, GGH, BNC2, SLC39A10, ANPEP, CTSF, JAM3, FAM177A1, STS, TUBB2A, GPX3, PROC, B3GNT7, CTSG, HSP90AA1, TTN, CAST, GPI, CFHR1, OAF, SFPQ, F11, ADA, SRGN, BPIFA1, GYPA, RAB11B, MDH1, SELP, RPL5, CTSC, TNXB, CD14, TOP2B, RAP2B, ACAN, C1R, MYL6, PLXNB1, SLC25A5, CCDC54, CFL1, PCDH1, ZNF512B, GSDMA, FCAMR, KPRP, CRP, CPM, FLG2, TLN1, NEU2, TGM5, CST4, SCGB3A1, FAT4, FAM204A, FTL, BRINP1, CAMP, DAPK1, CLU, MYO1B, HLA-B, RPS18, DYRK2, DNAH14, GC, C8B, APOC2, AGA, EPB41, PLD4, SPARCL1, CDH6, URB1, FCER1G, KLK10, PON3, ASPRV1, CUTA, GDI2, ALPL, VWF, FCMR, PRDX5, CD99, VDAC1, GOLGA3, BCAM, INHBE, CD37, WHAMM, S100A16, PPBP, DBH, PI16, COLEC11, CALML3, SIRPA, RPS7, EMILIN1, ASB13, FBN1, ADAMTSL4, PRDX4, PCBP1, RPL30, DPEP2, DENND1A

Column: JEV2-15-e70372-s019.xlsx-1-_Spearman_hEVs_joint_imp-Table_S15-_Spearman_correlation_analysis_along_the_disease_progression_axis
Genes (766): F10, PLG, MYLK2, RPS27A, FLG, FAT1, ALS2, CPB2, GAPDH, MEGF8, SCGB1D1, AHSG, SOD3, INHBE, ITIH2, HSPD1, EIF5A, FABP5, GGCT, SERPINA4, AFM, HSP90B1, SERPINC1, CFL1, STATH, CFP, C8B, CHL1, IHH, CD44, SET, CAPN1, APOC3, CKB, RPS10, H1-4, F2, PARK7, PPIA, CREBRF, APOE, EIF3L, RPL6, PAICS, ASB13, RHOG, PCDH12, SERPINF2, FGG, NOTCH3, ERCC6, ZSWIM9, PRDX1, SPAG6, PDIA3, ANGPTL6, ANTXR2, FBN1, FCGR3A, HYDIN, CST6, VDAC2, UBA1, LDHAL6B, SLC22A9, SDCBP, LORICRIN, MST1, MAP2K7, RPS13, TXNDC5, TUBA4A, SERPINA1, H2BC4, ATP1A1, LTF, MSN, RB1CC1, SNRPE, FLNC, PKM, FGFBP2, LUM, SLC44A2, CDH1, EFEMP1, CD14, OBSCN, POF1B, PLBD1, SERPINB4, ZG16B, NPEPPS, HSPA5, YWHAE, CD5L, KLKB1, C3, WFDC12, SERPINA10, C1S, ITGA6, VIM, PECAM1, DSC1, BKGD, ATP6V1B2, ALDOB, MME, LGALS7, CRP, DSP, CSF1R, NCCRP1, APOB, SERPINB2, FCN1, ADAM10, CDC42, RAB6A, MED23, ADGRG6, LAMB1, APOC4, BRINP1, ARG1, DSG2, HOOK3, S100A14, C7, COL1A1, HBA1, IGFBP3, PSMA6, SERPINF1, PRDX6, DNAH12, PSMB3, PSMB4, CCT3, MUCL1, THBS2, TXN, NID1, CD81, AQR, SELE, SLURP1, COL6A1, C1orf56, ENDOV, PLXNB1, CTSD, EXTL2, CCDC54, AHNAK, BASP1, DDOST, S100A7, DNAH11, SERPINA7, HAL, ADIPOQ, VCP, RPS15A, COL18A1, CFH, PRTN3, HSPA4L, GC, F13B, MCAM, FLNA, F5, SPN, ADGRF5, FETUB, IKZF2, SLC3A2, THBS3, CST4, LDHA, CTSC, RPLP1, CAPZA1, VTN, LAMP2, TPI1, ST3GAL6, SERPINB5, IGFBP1, BCAM, MPO, IFITM2, APEH, ALDH7A1, MUC5B, CSTA, CR1, SAA4, ALOX12B, ATP5F1B, RPS4X, CILP, ACTN4, BTD, S100A16, C9, DMBT1, PLP1, KAT2B, TBC1D30, APOM, AGRN, GNAI2, RPS7, RPS3, SERPINE2, SLC12A6, DDX39A, ITIH4, C4A, ISLR, SELP, SORL1, EEF1G, GM2A, VCAM1, FBLN2, LCP1, PTPRF, CFB, CDHR5, KPNB1, THBS4, ASAP2, MARCO, CDC5L, AKAP12, S100A11, SERPINB3, CARD9, TGM3, SERPINA6, LAMA2, HBB, SLC22A10, ECM1, CAP1, CPA4, PTX3, CFHR4, ALB, ITGB3, NEO1, RDX, NT5E, OLFM1, HGFAC, IFT88, PRG4, TPM3, TGFBI, FCMR, IMPA2, LCN2, LCAT, HSP90AA1, PI16, PTBP1, HEXB, SERPING1, TSPOAP1, CNTN1, AFF1, EFCAB7, C4BPB, DENND1A, ABI3BP, CD109, VASN, CD248, DCXR, NUCB1, MOGS, MACF1, MDH1, ITGA2, CD59, SHROOM3, SSC5D, RPSA, CAMP, IGFBP6, ACE, ANXA1, AGT, P4HB, PKP1, BGN, LAMP1, APCS, APOA1, ANTXR1, CALR, C8G, PRH1, PGK1, FBLN1, SERPINA5, RECK, LRP1, LYPLA1, A1BG, MYH7, HABP2, CTTNBP2, C1R, STOM, LILRA3, RPL31, RAP1B, RBP4, RNASE7, FCN3, LCN1, TSHZ2, NEU2, PTPRJ, MBL2, DSC3, APOH, TUBA1B, PTPRC, PSMA3, YWHAZ, BNC2, LTBP1, SLC25A5, COL10A1, PTPRB, A2M, ANXA7, HYOU1, LAMB2, PCDH18, CETP, IL1RAP, SERPIND1, GOLM1, CDH5, CD99, PTGDS, COL1A2, SFTPB, ORM2, CLCN6, APOA5, SPRR1B, SERPINA12, MBP, PKD1, VDAC1, SRGN, MMRN1, F11R, RAC1, PTPRZ1, JCHAIN, ST8SIA4, HSP90AB1, ALDH9A1, MYL6, MADCAM1, CALML5, CFHR1, GLIPR2, ALDH16A1, SNED1, RAB2A, DDR1, ME1, DSG1, VAT1, PRDX3, FH, PROZ, PDCD6IP, S100A8, GPNMB, ACAN, KNG1, SERPINB7, SPARCL1, PCYOX1, TKT, ZNF311, MASP1, MBNL1, PARP14, THBS1, CSTB, RELN, HSPA9, BLMH, C1QB, CLU, PSAP, TUBB3, A2ML1, OAF, TF, APMAP, AXL, NOP58, PTPRS, AHCY, ITGA1, MMRN2, ITIH3, SCPEP1, ASPRV1, DMKN, PRCP, GPI, RPP21, HMCN2, PSAPL1, SUSD3, PSMB2, CALML3, COL6A2, H4C1, PCBP1, PSMA5, SVEP1, ALPL, CDSN, ZNF581, PLXDC1, TFRC, PIP, IGFALS, TUBB4B, SELPLG, HSPG2, LYVE1, NRP1, KPLCE, IDE, QSOX1, FCGBP, APOL1, SERPINA3, HBD, GBA1, SLPI, MARCKS, GSDMA, PKHD1L1, GSR, PODXL, CEACAM1, ENO1, MAN2A1, SCGB1D2, PSMB1, KPRP, HRNR, ADAMTS13, PON3, GPX3, MYCBP2, ITLN1, SSR1, KCTD12, S100A9, TUBB, RAB10, MIF, LY6G6C, CPN2, SERPINB12, AZGP1, ICAM1, LYZ, ANXA5, VCAN, SPRR2D, ITGB1, ALCAM, GSN, C1RL, DDX3X, SBSN, CD34, B3GNT2, ATP5F1A, GNB2, LRG1, FLNB, IVL, GGH, CFD, SDK1, PLXDC2, S100A6, HMCN1, HNRNPA2B1, NME3, ANPEP, VCL, CD55, DDX31, CDHR2, GDI2, CEMIP, AFG3L2, TTR, LDHB, GGT1, ITGB2, PSMA1, CAVIN2, MDN1, ADAMDEC1, ADARB1, HSPA8, LY6D, ACTR3, MDH2, HNRNPU, COMP, APOC2, F9, ALDOA, BCAP31, APC, HSPB1, ITGAV, TGM1, CACNA2D2, LBP, COL6A3, COLEC11, CLTC, FAT4, INHBC, DBH, HNRNPA1, NOTCH1, BPIFA1, MFGE8, CSPG4, HLA-A, HSD17B4, COL3A1, YWHAB, RAB7A, GPLD1, PF4, ICAM3, LAMC3, GDPD3, NOTCH2, GANAB, CS, F8, HEG1, PROC, TOLLIP, PRSS3, CD82, FCN2, HNRNPH1, APOC1, EEF2, RPS3A, BPIFB1, MOCS2, ATRX, PRSS2, MASP2, CDH6, C2, CTSG, LPA, USHBP1, PKD2L1, HNRNPK, PLEC, CNDP1, TGFB1, NCAM1, CPN1, PCSK9, SLC1A5, PLTP, PZP, PRG2, IGF2, PRDX2, DPP4, SCGB2A2, LDHC, SMARCD1, OIT3, CD37, HBG2, C6, F7, ADAMTSL2, HPX, GSS, SFN, STAB1, NPM1, LACRT, SLC38A10, C5, B3GNT7, APOA4, TNN, TALDO1, ADAMTSL4, FGA, CAT, C1QTNF3, EIF4A1, HLA-B, ITGA11, RPN1, IL36G, APOD, SHBG, NRCAM, TGOLN2, GSTP1, COLEC10, PON1, CRTAC1, BCHE, PSMA7, GP1BA, IGF2R, CFI, FASN, SNRPD3, LAMC1, B2M, CFHR2, ASAH1, EPPK1, F12, CACNA2D1, PNP, MAN1C1, PLA2G7, CPNE3, MYH9, TMTC1, KLK7, ALOXE3, CTNNB1, APP, C4BPA, FLG2, PSMB6, ITM2B, C4B, PHB2, HSPA4, EIF4ENIF1, PFN1, CLEC3B, C1QC, PTPRQ, SDR9C7, ORM1, GART, HP, PIGR, FGB, VWF, APOF, PRDX4, DERA, TLN1, ATRN, LGALS3BP, PRSS1, DCD, SPP2, VNN1, PCNX2, CTSB, RAB11B, F11, PROS1, ANXA2, PTPRG, RPL9, RAB1B, ENPEP, RTKN, PLXNB2, RPIA, FGL1, QPCT, FN1, MFAP5, PEBP1, POSTN, EMILIN1, RPS2, HSPE1, CASP14, FAM204A, SELENOP, SERPINB8, SLC2A1, ANGPTL3, DYRK2, TTN, CD36, SPAG1, TNXB, CUTA, CDH23, PGLYRP2, SFTPD, JUP, GNA13, JAM3, AMBP, EIF6, SLC4A1, TOP2B, ITGAM, C8A, TFR2, CES1, TNC, HPR, SELL, ITIH1, RARS1, F13A1, PGAM1, SAA1, CP, APOA2, TFF3, TFPI, MAST2, KCNG1, ITGA2B, PNPLA8, FBLL1, LMNA, PSMA2, FBLN7, C1QA, HRG, BANF1, YOD1
